Paper: PMC7897682 (part 1 of 2)
Gene lists read by software from the paper's tables and supplementary files (Rummagene). Names were converted to human gene symbols, whatever the organism studied; row order is not kept.

Column: Table_4.xlsx-S4B_-_CD14_Monocytes_Up-Unnamed_2
Caption: all donors in which they were quantified ( Figure 3A , Figure S3 and **Tables S4A, B**)  Click here for additional data file
Genes (40): BMPR2 BST2 CALU CCR5 CCR7 CD22 CD274 CD38 CD40 CD69 CD83 CD86 CYBB DMKN FAS FFAR2 GPR84 HLA-A HLA-B HLA-C HLA-DPB1 HLA-DRA HLA-DRB1 HLA-DRB3 HLA-DRB4 HLA-E HLA-F HSPA6 IL2RA ISG15 LILRA6 LILRB2 LILRB4 SEMA4A SIGLEC1 SLAMF1 SLAMF7 SLC39A8 SSTR2 TMEM123

Column: Table_4.xlsx-S4C_-_CD14_Monoctyes_Down-Unnamed_2
Caption: all donors in which they were quantified ( Figure 3A , Figure S3 and **Tables S4A, B**)  Click here for additional data file
Genes (55): ABCA1 ANPEP ANTXR2 APOC3 ATP13A3 C5AR1 CD14 CD300E CD59 CD93 CDCP1 CLEC5A CRLF2 CSF1R FCAR FCGR2A FCGR2B FCGR3A FPR2 GLG1 GLIPR1 GP1BB GPNMB GPR183 GPR68 IFNAR1 IL1RAP IL27RA INSR ITGB1 KIT LRP1 MET NOTCH1 NRP1 NT5E PDGFRA PLAUR PTGFRN PTPRE SEMA4B SEMA4C SLC2A1 SLC2A3 SLC43A2 SLC4A7 SLC5A3 SLC6A8 SLC7A11 ST3GAL2 TGOLN2 THBD TMEM179B VCAN VLDLR

Column: Table_4.xlsx-S4D_-_CD14_and_Pan-_Monocytes-Unnamed_2
Caption: all donors in which they were quantified ( Figure 3A , Figure S3 and **Tables S4A, B**)  Click here for additional data file
Genes (443): A1BG ABCA1 ABCC1 ABCC3 ABCC4 ACTB ACTC1 ACTN1 ACTN4 ADAM10 ADAM15 ADAM17 ADAM8 ADAM9 ADCY7 ADGRE1 ADGRE2 AFM AHNAK AHSG ALCAM ALDOA AMBP ANO6 ANPEP ANTXR2 ANXA1 ANXA2 ANXA5 ANXA7 AP2B1 APOA2 APOC3 APOD APOH AQP9 ATP11A ATP13A3 ATP1A1 ATP1B1 ATP1B3 ATP2A2 ATP2B1 ATP2B4 ATP5F1B ATRN BMPR2 BSG BST1 BST2 BTN2A1 BTN3A3 C19orf38 C4B C5AR1 CALR CAP1 CASP1 CCR5 CCR7 CCRL2 CD101 CD14 CD151 CD163 CD1D CD200R1 CD226 CD244 CD274 CD300A CD300C CD300E CD300LF CD33 CD34 CD36 CD38 CD40 CD44 CD46 CD47 CD48 CD5 CD53 CD55 CD58 CD59 CD63 CD69 CD74 CD82 CD83 CD84 CD86 CD93 CD99 CDC42 CDC50A CDCP1 CEACAM4 CES1 CFL1 CLDND1 CLEC12A CLEC4A CLEC4D CLEC5A CLIC1 CLTC CLU CMTM6 CNNM3 CNNM4 CNP CORO1A CPM CPNE3 CR1 CRLF2 CSF1R CSF2RA CXCR2 CXCR4 CYBB DAG1 DMKN ECE1 EEF2 EMB EMILIN2 ENG ENO1 ENO2 ENTPD1 EPHB2 EREG ERP44 ESAM EVI2B F11R F13A1 F5 FAM234A FAS FCAR FCER1G FCGR1A FCGR2A FCGR2B FCGR3A FGB FGFR1 FGG FGR FLNA FLNC FMNL1 FPR1 FPR2 GAPDH GGT1 GLG1 GLIPR1 GNA13 GNA15 GNAI2 GNAI3 GNB2 GP1BA GP1BB GP5 GP6 GPR183 GPR84 GRB2 GSTP1 GYPC H3C1 H4C1 HBB HCAR3 HCK HLA-A HLA-B HLA-C HLA-DPB1 HLA-DQB1 HLA-DRA HLA-DRB1 HLA-DRB3 HLA-DRB5 HLA-E HLA-F HNRNPU HP HPX HSP90AA1 HSP90AB1 HSP90B1 HSPA5 HSPA6 HSPA8 HSPB1 HSPD1 ICAM1 ICAM2 ICAM3 ICOSLG IFNAR1 IFNGR1 IGF1R IGF2R IGSF6 IL17RA IL1RAP IL2RA IL2RG IL3RA IL6R INSR IQGAP1 ISG15 ITGA1 ITGA2 ITGA2B ITGA4 ITGA5 ITGA6 ITGAL ITGAM ITGAV ITGAX ITGB1 ITGB2 ITGB3 ITGB5 ITGB8 JAK1 JAM3 KIT KNG1 LAIR1 LAMP1 LAMP2 LCP1 LDLR LGALS1 LILRA2 LILRA6 LILRB1 LILRB2 LILRB3 LILRB4 LMAN2 LNPEP LRG1 LRP1 LRP8 LRRC25 LSP1 LTB4R LY75 LYN LYPD3 LYZ M6PR MCEMP1 MET MGAT1 MILR1 MMP14 MMP15 MMRN1 MPO MSN MYH9 MYO1G MYOF NAMPT NCAM1 NCSTN NECTIN2 NIBAN1 NIBAN2 NOTCH1 NOTCH2 NPTN NRP1 NRP2 NUCLEOLIN OLR1 ORAI1 OSCAR P2RX1 P2RX4 P2RX7 P2RY2 P4HB PACC1 PARK7 PDIA3 PDZD2 PECAM1 PIEZO1 PILRA PKM PLAUR PLEC PLEK PLP2 PLXNA1 PLXNB2 PLXNC1 PLXND1 PPIA PRDX1 PRDX4 PRKCB PRNP PTAFR PTGIR PTPRA PTPRC PTPRE PTPRJ PVR RAB13 RAB14 RAB35 RAB5C RAB8B RAC1 RAC2 RDX RELT RFTN1 RHBDF2 RHOG RPS3 S100A10 S100A11 S100A4 S100A6 S1PR4 SAMHD1 SCARF1 SELP SELPLG SEMA4A SEMA4B SEMA4D SEMA6B SERPINA1 SERPING1 SFN SIGLEC10 SIGLEC14 SIGLEC5 SIGLEC7 SIGLEC9 SIRPA SIRPB1 SIRPB2 SLAMF1 SLAMF6 SLAMF7 SLC11A1 SLC12A4 SLC12A6 SLC12A7 SLC17A5 SLC1A3 SLC1A5 SLC22A4 SLC25A3 SLC25A5 SLC2A1 SLC2A3 SLC2A9 SLC30A1 SLC39A8 SLC3A2 SLC43A2 SLC43A3 SLC44A1 SLC44A2 SLC4A2 SLC4A7 SLC6A6 SLC6A8 SLC7A11 SLC7A5 SLC7A6 SLC7A7 SLC8A1 SLCO3A1 SLCO4A1 SNAP23 SPN SPPL2A SPPL2B SRC SSTR2 STAB1 STEAP3 STEAP4 STK10 STXBP2 STXBP3 SUSD1 TF TFRC THBD THBS1 TLN1 TLR2 TLR4 TLR5 TLR6 TMC8 TMEM123 TMEM179B TMEM63B TNFRSF14 TNFRSF1B TPCN1 TPI1 TREM1 TRPV2 TSPAN14 TSPAN31 TTYH3 TUBB4B UBC VCAN VIM VNN1 VSIR VWF WDR1 XRCC5 YWHAZ

Column: Table_4.xlsx-S4E_-_CD14_Monocytes_and_THP1-Unnamed_2
Caption: all donors in which they were quantified ( Figure 3A , Figure S3 and **Tables S4A, B**)  Click here for additional data file
Genes (352): ABCA1 ABCC1 ABCC3 ABCC4 ACTB ACTC1 ADAM10 ADAM15 ADAM17 ADAM9 ADCY7 ADGRE2 ADGRL3 AHNAK ALCAM ANO6 ANPEP ANTXR2 ANXA1 ANXA2 APLP2 APOC3 APOH APP ATP11A ATP13A3 ATP1A1 ATP1B1 ATP1B3 ATP2A2 ATP2B1 ATP2B4 ATP5F1B ATRN BMPR2 BSG BST1 BST2 BTN2A1 BTN3A1 BTN3A3 C19orf38 C5AR1 CADM1 CALR CAP1 CCRL2 CCT3 CD101 CD14 CD151 CD1D CD226 CD244 CD274 CD276 CD300A CD300C CD300LF CD33 CD34 CD36 CD38 CD40 CD44 CD46 CD47 CD48 CD53 CD55 CD58 CD59 CD63 CD69 CD74 CD82 CD84 CD86 CD93 CD99 CDC50A CDH2 CES1 CFL1 CLDND1 CLEC12A CLEC5A CLIC1 CLTC CMTM6 CNNM3 CNNM4 COMT COPA CPD CPM CR1 CSF1R CSF2RA CXCR2 CXCR4 CYBB DAG1 DPP4 ECE1 EEF2 EMB ENG ENO1 ENTPD1 EPHA2 EPHB2 ERP44 EVI2B EZR F11R F13A1 F5 FAM234A FAS FASN FCAR FCER1G FCGR1A FCGR2A FCGR2B FGFR1 FLNA FLVCR1 FZD1 FZD7 GALNT1 GAPDH GGT1 GLG1 GNA13 GNA15 GNAI2 GNAI3 GNB2 GPR183 GPR84 GYPC H4C1 HLA-A HLA-B HLA-C HLA-DPB1 HLA-DQB1 HLA-DRA HLA-DRB1 HLA-DRB3 HLA-DRB4 HLA-DRB5 HLA-E HLA-F HSP90AA1 HSP90AB1 HSP90B1 HSPA5 HSPA8 HSPD1 ICAM1 ICAM2 ICAM3 ICOSLG IFNAR1 IFNGR1 IGF2R IGSF3 IGSF8 IL13RA1 IL17RA IL1RAP IL27RA IL2RA IL2RG IL3RA IL6R INSR IQGAP1 ITGA2 ITGA4 ITGA5 ITGA6 ITGAL ITGAM ITGAV ITGAX ITGB1 ITGB2 ITGB5 JAK1 JAM3 KIT LAIR1 LAMP1 LAMP2 LCP1 LDLR LGALS1 LILRA2 LILRB1 LILRB2 LILRB3 LILRB4 LMAN2 LNPEP LRP1 LRP8 LRRC25 LRRC8C LRRC8D LTF LY75 LYN M6PR MCEMP1 MDH2 MILR1 MMP14 MMP15 MSN MYH10 MYH9 MYO1G NCAM1 NCSTN NECTIN2 NOTCH1 NOTCH2 NPTN NRP1 ORAI1 P2RX7 P2RY2 P4HB PACC1 PDGFRB PDIA3 PDIA6 PECAM1 PIEZO1 PKM PLAUR PLP2 PLXNA1 PLXNB2 PLXNC1 PLXND1 PPIA PRDX1 PRDX4 PRNP PSAP PTGFRN PTK7 PTPRA PTPRC PTPRE PTPRJ PVR RAC1 RAC2 RDX RELT S100A4 S1PR4 SCARF1 SELPLG SEMA4A SEMA4B SEMA4C SEMA4D SFN SIGLEC1 SIGLEC10 SIGLEC5 SIGLEC7 SIRPA SIRPB1 SIRPB2 SLAMF6 SLC12A4 SLC12A6 SLC12A7 SLC12A9 SLC1A3 SLC1A5 SLC22A4 SLC25A3 SLC25A5 SLC2A1 SLC2A3 SLC2A9 SLC30A1 SLC39A8 SLC3A2 SLC43A2 SLC43A3 SLC44A1 SLC44A2 SLC4A2 SLC52A2 SLC5A3 SLC6A6 SLC6A8 SLC7A11 SLC7A5 SLC7A6 SLC8A1 SLCO3A1 SLCO4A1 SNAP23 SORL1 SPN SPPL2A SPPL2B SRC STAB1 STEAP3 STK10 STOM SUSD1 TF TFRC TGOLN2 THBD TLN1 TLR2 TLR4 TLR6 TMC8 TMEM123 TMEM179B TMEM63B TNFRSF14 TNFRSF1B TPCN1 TREM1 TRPV2 TSPAN14 TSPAN31 TTYH3 TUBA4A TUBB4B UBC VIM VLDLR VSIR VWF YWHAZ

Column: Table_4.xlsx-S4F-_CD4_T_cell_Up-Unnamed_2
Caption: all donors in which they were quantified ( Figure 3A , Figure S3 and **Tables S4A, B**)  Click here for additional data file
Genes (13): BST2 CNP ECE1 GPR171 HLA-C HLA-E HLA-F IL1RN KCNA3 ORM1 PKP1 TMEM123 XRCC5

Column: Table_4.xlsx-S4G_-_CD4_T_cell_Down-Unnamed_2
Caption: all donors in which they were quantified ( Figure 3A , Figure S3 and **Tables S4A, B**)  Click here for additional data file
Genes (13): APOM BPIFB1 CD59 CD7 CD96 EPHA4 F10 HRG IL6R PLXNC1 SLC38A1 SLC40A1 TMC8

Column: Table_4.xlsx-S4H_-_monocytes_and_T_cells-Unnamed_2
Caption: all donors in which they were quantified ( Figure 3A , Figure S3 and **Tables S4A, B**)  Click here for additional data file
Genes (276): A1BG ABCC1 ABCC3 ACTB ACTC1 ACTN1 ACTN4 ADAM10 ADAM17 AFM AHNAK AHSG ALCAM ALDOA AMBP ANO6 ANPEP ANTXR2 ANXA1 ANXA2 ANXA5 AP2B1 APOA2 APOC3 APOD APOH APOM ASPRV1 ATP1A1 ATP1B1 ATP1B3 ATP2A2 ATP2B1 ATP2B4 ATP5F1A AZGP1 BSG BST2 BTN3A1 BTN3A3 C1R C1RL C4B CALD1 CALM1 CALR CALU CAP1 CAPN1 CAT CCR7 CCT3 CD101 CD14 CD200R1 CD226 CD300A CD38 CD44 CD46 CD47 CD48 CD5 CD53 CD55 CD58 CD59 CD84 CD99 CDC42 CDC50A CFL1 CLIC1 CLTC CLU CMTM6 CNNM3 CNP COL6A2 COL6A3 COPA CORO1A CP CPNE3 CSK CTSB CXCR4 DMKN DPP4 ECE1 EEF2 EMB ENO1 ENO2 ENTPD1 ESYT1 EVI2B EZR F11R F5 FAM234A FAS FGFR1 FLNA FLNB FLNC FMNL1 FN1 GAPDH GGT1 GLG1 GNA13 GNAI2 GNAI3 GNB2 GPNMB GPR183 GPR68 GRB2 GSN GSTP1 GYPC H3C1 H4C1 HBB HLA-A HLA-B HLA-C HLA-DRB1 HLA-E HLA-F HNRNPM HNRNPU HP HPX HSP90AA1 HSP90AB1 HSP90B1 HSPA5 HSPA6 HSPA8 HSPB1 HSPD1 ICAM1 ICAM2 ICAM3 IGSF8 IL17RA IL1RAP IL27RA IL2RG IL6R INSR IQGAP1 ISG15 ITGA1 ITGA2B ITGA4 ITGA5 ITGA6 ITGAL ITGB1 ITGB2 ITGB5 JAK1 JAM3 KNG1 LAIR1 LAMP1 LAMP2 LCP1 LGALS1 LNPEP LRRC8D LSP1 LTF LUM LY75 LYZ M6PR MAP4 MDH2 MSN MYH10 MYH9 MYO1G NCSTN NIBAN1 NPTN NUCLEOLIN ORAI1 P4HB PARK7 PDIA3 PDIA4 PECAM1 PKM PKP1 PLEC PLXNA1 PLXNC1 PPIA PRDX1 PRDX4 PRDX6 PRKCB PRNP PSAP PTPRA PTPRC PTPRJ QSOX1 RAB14 RAB35 RAB5C RAB8B RAC1 RAC2 RFTN1 RHOG RPS3 RPSA S100A10 S100A4 S100A6 S1PR4 SAMHD1 SELPLG SEMA4D SEPTIN7 SERBP1 SERPINA1 SERPING1 SFN SIRPA SLAMF1 SLAMF6 SLC12A6 SLC12A7 SLC25A5 SLC2A1 SLC2A3 SLC3A2 SLC43A3 SLC44A2 SLC4A2 SLC4A7 SLC52A2 SLC7A5 SLC7A6 SLCO3A1 SPN SPPL2B SRC STK10 STXBP3 TF TFRC TGM2 TGOLN2 THBS1 TLN1 TMC8 TMEM123 TPI1 TPT1 TRPV2 TSPAN14 TUBA4A TUBB4B UBC VCL VIM WDR1 XRCC5 YWHAZ

Column: Table_1.xlsx-Data-Unnamed_4; Table_1.xlsx-Aliases-Gene_Symbol
Caption: loading across all channels. For all TMT experiments, normalized S:N values are presented in **Table S1**  Click here for additional data file
Genes (1567): A1BG A2M ABCA1 ABCA7 ABCB1 ABCC1 ABCC3 ABCC4 ABR ACAA2 ACACA ACACB ACADVL ACAT1 ACE ACLY ACP2 ACSL1 ACSL3 ACTB ACTC1 ACTN1 ACTN4 ACTR2 ACTR3 ACVR1 ADAM10 ADAM15 ADAM17 ADAM28 ADAM8 ADAM9 ADCY3 ADCY7 ADCY9 ADGRA2 ADGRE1 ADGRE2 ADGRE3 ADGRG5 ADGRL2 ADGRL3 ADH5 ADRB2 AFM AGRN AGT AHCY AHNAK AHSA1 AHSG AK2 AKR1B1 ALCAM ALDH3B1 ALDH9A1 ALDOA ALOX15 AMBP ANO6 ANP32B ANPEP ANTXR2 ANXA1 ANXA11 ANXA2 ANXA4 ANXA5 ANXA6 ANXA7 AP2A1 AP2B1 AP2M1 AP2S1 APBB1IP APCS APLP2 APMAP APOA1 APOA2 APOA4 APOB APOBEC3B APOBR APOC1 APOC2 APOC3 APOC4 APOD APOE APOF APOH APOL1 APOM APP APRT AQP9 ARCN1 ARFGEF1 ARGLU1 ARHGAP25 ARHGAP30 ARHGAP45 ARHGDIA ARHGDIB ARHGEF1 ARL6IP4 ARL8B ARPC1B ARPC2 ARPC4 ARPC5 ARRB2 ASPRV1 ATIC ATOX1 ATP11A ATP13A3 ATP1A1 ATP1B1 ATP1B3 ATP2A2 ATP2A3 ATP2B1 ATP2B4 ATP5F1A ATP5F1B ATP5F1C ATP5PB ATP5PD ATP5PO ATP6AP1 ATP6V0A1 ATP6V1E1 ATP7A ATRN ATXN10 AXL AZGP1 B2M BCAM BCAP31 BLMH BMPR2 BPIFB1 BRD4 BSG BST1 BST2 BTF3 BTN2A1 BTN3A1 BTN3A2 BTN3A3 BZW1 BZW2 C16orf54 C19orf38 C1R C1RL C1S C1orf159 C1orf162 C3 C3AR1 C4A C4B C4BPA C4BPB C5 C5AR1 C6 C8B C9 CA12 CACHD1 CAD CADM1 CADM4 CALCRL CALD1 CALM1 CALML3 CALR CALU CAMP CAND1 CANX CAP1 CAPG CAPN1 CAPN2 CAPNS1 CAPZA1 CAPZA2 CAPZB CASP1 CAST CAT CAV1 CAVIN1 CAVIN3 CBR3 CBX3 CCDC124 CCR1 CCR2 CCR5 CCR7 CCRL2 CCT2 CCT3 CCT4 CCT5 CCT6A CCT7 CCT8 CD101 CD109 CD14 CD151 CD163 CD180 CD1C CD1D CD2 CD200R1 CD209 CD22 CD226 CD244 CD27 CD274 CD276 CD28 CD300A CD300C CD300E CD300LB CD300LF CD320 CD33 CD34 CD36 CD37 CD38 CD3D CD3E CD3G CD4 CD40 CD44 CD46 CD47 CD48 CD5 CD53 CD55 CD58 CD59 CD6 CD63 CD69 CD7 CD70 CD74 CD82 CD83 CD84 CD86 CD8A CD9 CD93 CD96 CD99 CD99L2 CDC37 CDC42 CDC50A CDCP1 CDH2 CDSN CDV3 CEACAM3 CEACAM4 CEMIP2 CES1 CETP CFB CFH CFL1 CHCHD3 CHMP2B CHRM3 CKAP4 CLDND1 CLEC12A CLEC1B CLEC2B CLEC4A CLEC4D CLEC5A CLEC7A CLIC1 CLIC4 CLPP CLTC CLU CLYBL CMTM6 CNDP2 CNN1 CNN2 CNNM2 CNNM3 CNNM4 CNP CNPY3 CNTN4 COL1A1 COL1A2 COL6A1 COL6A2 COL6A3 COMT COPA COPB1 COPB2 COPG1 COPS4 CORO1A COTL1 COX5A COX5B COX7C CP CPD CPM CPN2 CPNE1 CPNE2 CPNE3 CPSF6 CPT1A CPVL CR1 CRIP1 CRKL CRLF2 CRTAP CS CSE1L CSF1R CSF2RA CSK CSPG5 CSRP1 CTSB CTSZ CXCL16 CXCR1 CXCR2 CXCR4 CYBA CYBB CYFIP1 CYFIP2 CYRIB CYSLTR1 CYTH1 DAG1 DBNL DCBLD1 DCBLD2 DDOST DDTL DDX17 DDX39B DDX3X DDX46 DDX5 DEF6 DENND2D DGKA DHRS7 DHX9 DIP2B DKC1 DMD DMKN DNASE1L1 DOCK10 DOCK11 DOCK2 DOCK5 DOCK8 DOK2 DPP4 DPYSL2 DPYSL3 DSC2 DSG2 DSTN DYNC1H1 DYNC1I2 DYNLL1 DYSF ECE1 ECH1 EEF1B2 EEF1D EEF1G EEF2 EFHD2 EFNB1 EGFR EHD3 EHD4 EIF1AX EIF2S1 EIF3B EIF3CL EIF3H EIF3L EIF3M EIF4A2 EIF4B EIF4G1 EIF5A EIF6 ELANE ELAVL1 ELMO1 EMB EMD EMILIN2 EMP3 ENG ENO1 ENO2 ENPP4 ENTPD1 EPB41 EPHA1 EPHA2 EPHA4 EPHA7 EPHB1 EPHB2 EPHB3 EPHB6 EPRS1 ERAP1 ERBIN EREG ERGIC2 ERGIC3 ERH ERO1A ERP29 ERP44 ESAM ESYT1 ESYT2 EVI2A EVI2B EVL EZR F10 F11R F12 F13A1 F2 F3 F5 F9 FABP3 FABP5 FADS6 FAM133B FAM171A2 FAM234A FAS FASN FBLN1 FBXL20 FCAR FCER1A FCER1G FCGR1A FCGR2A FCGR2B FCGR3A FCGRT FCMR FCN1 FCN3 FDFT1 FERMT3 FETUB FFAR2 FGA FGB FGFR1 FGG FGR FH FHL1 FKBP10 FKBP9 FLNA FLNB FLNC FLOT2 FLRT1 FLT3 FLVCR1 FMNL1 FN1 FPR1 FPR2 FSCN1 FUS FYB1 FYN FZD1 FZD2 FZD6 FZD7 G6PD GALE GALNT1 GALNT2 GANAB GAPDH GAPDHS GATD3 GC GCN1 GDI1 GDI2 GDPD5 GGCT GGT1 GIMAP5 GLG1 GLIPR1 GLIPR2 GLO1 GLRX GLUD1 GMFG GNA13 GNA15 GNAI2 GNAI3 GNAS GNB1 GNB2 GNB4 GNG12 GNPTAB GNS GOLM2 GOT2 GP1BA GP1BB GP5 GP6 GP9 GPA33 GPBAR1 GPC3 GPC4 GPI GPLD1 GPNMB GPR108 GPR171 GPR183 GPR65 GPR68 GPR84 GPRIN3 GRB2 GRK6 GSN GSTK1 GSTO1 GSTP1 GYPA GYPC H1-0 H1-2 H1-3 H1-4 H1-5 H2AC18 H2AZ1 H2BC18 H3C1 H4C1 HADHA HADHB HAVCR2 HBA1 HBB HBD HCAR2 HCAR3 HCK HCST HDGF HDLBP HEBP1 HEPH HFE HGF HGFAC HINT1 HK1 HK3 HLA-A HLA-B HLA-C HLA-DPA1 HLA-DPB1 HLA-DQB1 HLA-DRA HLA-DRB1 HLA-DRB3 HLA-DRB4 HLA-DRB5 HLA-E HLA-F HM13 HMGA1 HMGB1 HMGN1 HMGN2 HNRNPA1 HNRNPA2B1 HNRNPA3 HNRNPC HNRNPD HNRNPDL HNRNPH1 HNRNPH3 HNRNPK HNRNPM HNRNPR HNRNPU HP HP1BP3 HPR HPX HRG HSD17B10 HSD17B11 HSD17B12 HSP90AA1 HSP90AB1 HSP90B1 HSPA1B HSPA4 HSPA5 HSPA6 HSPA8 HSPA9 HSPB1 HSPD1 HSPE1 HSPH1 IARS1 ICAM1 ICAM2 ICAM3 ICOS ICOSLG IDH1 IDH2 IFIT3 IFNAR1 IFNAR2 IFNGR1 IFNGR2 IGF1R IGF2BP2 IGF2R IGFLR1 IGLL5 IGSF1 IGSF3 IGSF6 IGSF8 IKBIP IL10RB IL13RA1 IL16 IL17RA IL18R1 IL1RAP IL1RN IL27RA IL2RA IL2RG IL36G IL3RA IL6R IL6ST IL7R ILF3 ILK IMPDH1 INS-IGF2 INSR IPO4 IPO5 IPO7 IPO9 IQGAP1 ISG15 ITFG1 ITGA1 ITGA2 ITGA2B ITGA3 ITGA4 ITGA5 ITGA6 ITGA7 ITGA9 ITGAL ITGAM ITGAV ITGAX ITGB1 ITGB2 ITGB3 ITGB5 ITGB7 ITGB8 ITIH1 ITIH2 ITIH3 ITIH4 ITM2A JAG1 JAK1 JAK3 JAM3 JCHAIN KCNA3 KHDRBS1 KHSRP KIAA0319L KIAA2013 KIT KITLG KLKB1 KLRB1 KLRG1 KLRG2 KNG1 KPNB1 LAIR1 LAMP1 LAMP2 LASP1 LAX1 LBP LBR LCK LCP1 LDHA LDHB LDLR LGALS1 LGALS8 LGR4 LILRA2 LILRA5 LILRA6 LILRB1 LILRB2 LILRB3 LILRB4 LIMA1 LIMD2 LIME1 LMAN1 LMAN2 LMBRD1 LMBRD2 LMNA LMNB1 LMO7 LNPEP LPA LRG1 LRP1 LRP6 LRP8 LRPPRC LRRC25 LRRC4B LRRC59 LRRC8C LRRC8D LRRFIP1 LRRFIP2 LSM8 LSP1 LST1 LTA4H LTB4R LTBP1 LTF LUC7L2 LUC7L3 LUM LY6G6F LY75 LY9 LYN LYPD2 LYPD3 LYZ M6PR MACF1 MACROH2A1 MAN2A1 MAN2A2 MANF MAP4 MAPRE1 MARCKS MASP1 MATR3 MBOAT7 MCCC1 MCCC2 MCEMP1 MCM3 MCM7 MCOLN2 MDH1 MDH2 ME1 MEGF9 MELTF MERTK MET MFAP3 MFGE8 MGAT1 MGAT2 MGST3 MICA MIF MILR1 MME MMP14 MMP15 MMRN1 MNDA MPO MPZL1 MRC1 MRC2 MSN MT-CO2 MT1G MTHFD1 MTPN MUCL1 MVP MX1 MX2 MXRA7 MYCT1 MYDGF MYH10 MYH11 MYH9 MYL12B MYL6 MYO1C MYO1E MYO1F MYO1G MYOF MYORG NACA NAGK NAMPT NAPA NCAM1 NCAM2 NCAPG NCCRP1 NCKAP1L NCOR2 NCR3LG1 NCSTN NECTIN1 NECTIN2 NEGR1 NEO1 NES NEXN NHERF1 NIBAN1 NIBAN2 NME2 NNT NOMO2 NONO NOTCH1 NOTCH2 NOX4 NPC1 NPDC1 NPM1 NPTN NRP1 NRP2 NRROS NSF NT5E NTSR1 NUCB1 NUCB2 NUCKS1 NUCLEOLIN NUDC NUMA1 OLR1 ORAI1 ORAI3 ORM1 ORM2 OSBPL11 OSCAR OSTF1 OXSR1 P2RX1 P2RX4 P2RX7 P2RY13 P2RY2 P2RY8 P3H1 P4HA1 P4HB PA2G4 PABPC1 PABPC4 PACC1 PAG1 PALLD PALM2AKAP2 PANX1 PARK7 PARP1 PC PCBP1 PCBP2 PCBP4 PCCA PCCB PCMT1 PCYOX1 PDCD1LG2 PDCD6IP PDGFRA PDGFRB PDIA3 PDIA4 PDIA6 PDLIM1 PDLIM7 PDZD2 PEA15 PEAR1 PEBP1 PECAM1 PFKL PFKP PFN1 PGAM1 PGAP6 PGD PGK1 PGLYRP2 PHB2 PHGDH PICALM PIEZO1 PIK3IP1 PILRA PKM PKP1 PLAUR PLCB2 PLCD1 PLD3 PLD4 PLEC PLEK PLG PLIN3 PLP2 PLS3 PLSCR1 PLXDC2 PLXNA1 PLXNB2 PLXNC1 PLXND1 PODXL2 PON1 PPIA PPIB PPIG PPL PPM1G PPP2R1A PPP6R3 PRDX1 PRDX2 PRDX3 PRDX4 PRDX6 PRKACB PRKCA PRKCB PRKCD PRKCH PRKCSH PRKDC PRNP PROCR PROS1 PRPF38B PRPF40A PSAP PSMA1 PSMA2 PSMA3 PSMA4 PSMA5 PSMA6 PSMB4 PSMB7 PSMC2 PSMC6 PSMD11 PSMD12 PSMD13 PSMD8 PSME1 PSTPIP1 PTAFR PTBP1 PTGER2 PTGER4 PTGFRN PTGIR PTGS2 PTK7 PTMS PTPN6 PTPRA PTPRC PTPRCAP PTPRE PTPRF PTPRG PTPRJ PTPRK PTPRO PTTG1IP PVR QSOX1 RAB10 RAB11B RAB13 RAB14 RAB18 RAB1A RAB27A RAB32 RAB35 RAB5B RAB5C RAB7A RAB8B RAC1 RAC2 RACK1 RALGPS2 RAN RANBP1 RAP1A RASA3 RASAL3 RASGRP2 RBBP4 RBBP7 RBM39 RCC2 RCN1 RCSD1 RDX RECK RECQL REEP5 RELL1 RELT RET RFTN1 RGS14 RGS19 RHBDF2 RHOG RIPOR2 RNASET2 RNF130 RNF149 RNF213 RNH1 ROBO1 ROCK1 RPL10 RPL10A RPL11 RPL12 RPL13 RPL13A RPL15 RPL17 RPL18 RPL18A RPL19 RPL21 RPL22 RPL23 RPL23A RPL24 RPL26 RPL27 RPL27A RPL28 RPL3 RPL30 RPL31 RPL32 RPL34 RPL35 RPL35A RPL36AL RPL37A RPL38 RPL4 RPL5 RPL6 RPL7 RPL7A RPL8 RPL9 RPLP0 RPLP2 RPN1 RPN2 RPS10 RPS11 RPS12 RPS13 RPS14 RPS16 RPS17 RPS18 RPS19 RPS2 RPS20 RPS23 RPS24 RPS25 RPS26 RPS28 RPS3 RPS3A RPS4X RPS5 RPS6 RPS7 RPS8 RPS9 RPSA RRBP1 RSRC1 S100A10 S100A11 S100A16 S100A4 S100A6 S1PR4 SAA4 SAMHD1 SARNP SBDS SBSN SCAMP2 SCAMP3 SCARB1 SCARB2 SCARF1 SCP2 SCRIB SDC2 SDC3 SDK1 SEC23A SELENOP SELL SELP SELPLG SEMA4A SEMA4B SEMA4C SEMA4D SEMA6B SEMA7A SEPTIN6 SEPTIN7 SEPTIN9 SERBP1 SERINC1 SERINC3 SERPINA1 SERPINA10 SERPINA3 SERPINA4 SERPINA6 SERPINB1 SERPINB8 SERPINB9 SERPINC1 SERPIND1 SERPINE1 SERPINF2 SERPING1 SERPINH1 SETSIP SEZ6L2 SFN SFPQ SFXN1 SH3BGRL3 SH3GL1 SHBG SHMT2 SIDT2 SIGIRR SIGLEC1 SIGLEC10 SIGLEC12 SIGLEC14 SIGLEC5 SIGLEC6 SIGLEC7 SIGLEC9 SIRPA SIRPB1 SIRPB2 SIRPG SIT1 SLAMF1 SLAMF6 SLAMF7 SLC11A1 SLC12A2 SLC12A4 SLC12A6 SLC12A7 SLC12A9 SLC15A4 SLC16A1 SLC16A3 SLC17A5 SLC19A1 SLC1A1 SLC1A3 SLC1A4 SLC1A5 SLC20A1 SLC20A2 SLC22A16 SLC22A23 SLC22A4 SLC22A5 SLC23A2 SLC25A20 SLC25A24 SLC25A3 SLC25A5 SLC25A6 SLC26A2 SLC26A6 SLC29A1 SLC29A2 SLC2A1 SLC2A3 SLC2A5 SLC2A9 SLC30A1 SLC31A1 SLC38A1 SLC38A2 SLC38A5 SLC39A10 SLC39A14 SLC39A6 SLC39A8 SLC3A2 SLC40A1 SLC43A1 SLC43A2 SLC43A3 SLC44A1 SLC44A2 SLC4A1 SLC4A2 SLC4A7 SLC52A2 SLC5A3 SLC5A6 SLC6A12 SLC6A6 SLC6A8 SLC7A1 SLC7A11 SLC7A5 SLC7A6 SLC7A7 SLC8A1 SLC8A3 SLC9A1 SLC9A7 SLC9A9 SLCO3A1 SLCO4A1 SLCO4C1 SLITRK4 SLITRK5 SMAGP SMPDL3B SNAP23 SND1 SNRPE SNRPF SOD1 SOD2 SON SORL1 SORT1 SPG21 SPINT1 SPN SPPL2A SPPL2B SPTAN1 SPTBN1 SQOR SRC SRGN SRP14 SRRM1 SRSF1 SRSF11 SRSF3 SRSF4 SRSF8 SSB SSR1 SSRP1 SSTR2 ST14 ST3GAL2 ST6GAL1 STAB1 STAT1 STAT5A STEAP3 STEAP4 STING1 STIP1 STK10 STOM STT3A STX11 STXBP2 STXBP3 SUB1 SUMO3 SUSD1 SYNCRIP SYPL1 TAGLN TAGLN2 TALDO1 TAOK3 TAPBP TBC1D10A TBCA TBCB TBXA2R TCIRG1 TCOF1 TCP1 TES TF TFAM TFRC TGFB1 TGFBR1 TGFBR2 TGFBR3 TGM2 TGOLN2 THBD THBS1 THRAP3 THSD7A TIMP1 TIMP3 TKT TLN1 TLR1 TLR2 TLR4 TLR5 TLR6 TLR8 TM9SF3 TMC6 TMC8 TMED9 TMEM106A TMEM106B TMEM119 TMEM123 TMEM132A TMEM154 TMEM179B TMEM51 TMEM63A TMEM63B TMEM94 TMIGD2 TMOD2 TMPO TMSB10 TMX1 TNC TNFAIP2 TNFRSF10A TNFRSF14 TNFRSF18 TNFRSF1B TNFSF14 TNFSF8 TNPO1 TOMM70 TPBG TPCN1 TPI1 TPM1 TPM2 TPM3 TPM4 TPRA1 TPST2 TPT1 TRA TRA2B TRAP1 TREM1 TREM2 TREML2 TRHDE TRIM28 TRPV2 TSPAN14 TSPAN15 TSPAN3 TSPAN31 TTI1 TTYH3 TUBA1B TUBA1C TUBA4A TUBB TUBB4B TUBB6 TUFM TWF2 TXN TXNDC5 TXNIP TYK2 TYMP U2AF2 UBA1 UBC UBR4 UCHL1 UGDH UGP2 ULBP2 UNC45A UQCRC1 UQCRC2 USP5 VAMP8 VAPA VASN VAV1 VCAN VCL VCP VDAC1 VDAC2 VDAC3 VIM VIPR1 VLDLR VNN1 VNN2 VPS13C VPS4B VSIR VSTM1 VTN VWF WARS1 WASF2 WDFY4 WDR1 XPO1 XPO4 XPO5 XRCC5 XRCC6 YARS1 YBX1 YBX3 YWHAB YWHAE YWHAG YWHAQ YWHAZ ZAP70 ZC3HAV1 ZDHHC20 ZYX

Column: Table_1.xlsx-Aliases-Aliases_-_Downloaded_from_Uniprot_with_additional_aliases_manually_annotated
Caption: loading across all channels. For all TMT experiments, normalized S:N values are presented in **Table S1**  Click here for additional data file
Genes (1565): A1BG A2M ABCA1 ABCA7 ABCB1 ABCC1 ABCC3 ABCC4 ABR ACAA2 ACACA ACACB ACADVL ACAT1 ACE ACLY ACP2 ACSL1 ACSL3 ACTB ACTC1 ACTN1 ACTN4 ACTR2 ACTR3 ACVR1 ADAM10 ADAM15 ADAM17 ADAM28 ADAM8 ADAM9 ADCY3 ADCY7 ADCY9 ADGRA2 ADGRE1 ADGRE2 ADGRE3 ADGRE5 ADGRG5 ADGRL2 ADGRL3 ADH5 ADRB2 AFM AGRN AGT AHCY AHNAK AHSA1 AHSG AK2 AKR1B1 ALCAM ALDH3B1 ALDH9A1 ALDOA ALOX15 AMBP ANO6 ANP32B ANPEP ANTXR2 ANXA1 ANXA11 ANXA2 ANXA4 ANXA5 ANXA6 ANXA7 AP2A1 AP2B1 AP2M1 AP2S1 APBB1IP APCS APLP2 APMAP APOA1 APOA2 APOA4 APOB APOBEC3B APOBR APOC1 APOC2 APOC3 APOC4 APOD APOE APOF APOH APOL1 APOM APP APRT AQP9 ARCN1 ARFGEF1 ARGLU1 ARHGAP25 ARHGAP30 ARHGAP45 ARHGDIA ARHGDIB ARHGEF1 ARL6IP4 ARL8B ARPC1B ARPC2 ARPC4 ARPC5 ARRB2 ASPRV1 ATIC ATOX1 ATP11A ATP13A3 ATP1A1 ATP1B1 ATP1B3 ATP2A2 ATP2A3 ATP2B1 ATP2B4 ATP5F1A ATP5F1B ATP5F1C ATP5PB ATP5PD ATP5PO ATP6AP1 ATP6V0A1 ATP6V1E1 ATP7A ATRN ATXN10 AXL AZGP1 B2M BCAM BCAP31 BLMH BMPR2 BPIFB1 BRD4 BSG BST1 BST2 BTF3 BTN2A1 BTN3A1 BTN3A2 BTN3A3 BZW1 BZW2 C16orf54 C19orf38 C1R C1RL C1S C1orf159 C1orf162 C3 C3AR1 C4A C4B C4BPA C4BPB C5 C5AR1 C6 C8B C9 CA12 CACHD1 CAD CADM1 CADM4 CALCRL CALD1 CALML3 CALR CALU CAMP CAND1 CANX CAP1 CAPG CAPN1 CAPN2 CAPNS1 CAPZA1 CAPZA2 CAPZB CASP1 CAST CAT CAV1 CAVIN1 CAVIN3 CBR3 CBX3 CCDC124 CCR1 CCR2 CCR5 CCR7 CCRL2 CCT2 CCT3 CCT4 CCT5 CCT6A CCT7 CCT8 CD101 CD109 CD14 CD151 CD163 CD180 CD1C CD1D CD2 CD200R1 CD209 CD22 CD226 CD244 CD27 CD274 CD276 CD28 CD300A CD300C CD300E CD300LB CD300LF CD320 CD33 CD34 CD36 CD37 CD38 CD3D CD3E CD3G CD4 CD40 CD44 CD46 CD47 CD48 CD5 CD53 CD55 CD58 CD59 CD6 CD63 CD69 CD7 CD70 CD74 CD82 CD83 CD84 CD86 CD8A CD9 CD93 CD96 CD99 CD99L2 CDC37 CDC42 CDC50A CDCP1 CDH2 CDSN CDV3 CEACAM3 CEACAM4 CEMIP2 CES1 CETP CFB CFH CFL1 CHCHD3 CHMP2B CHRM3 CKAP4 CLDND1 CLEC12A CLEC1B CLEC2B CLEC4A CLEC4D CLEC5A CLEC7A CLIC1 CLIC4 CLPP CLTC CLU CLYBL CMTM6 CNDP2 CNN1 CNN2 CNNM2 CNNM3 CNNM4 CNP CNPY3 CNTN4 COL1A1 COL1A2 COL6A1 COL6A2 COL6A3 COMT COPA COPB1 COPB2 COPG1 COPS4 CORO1A COTL1 COX5A COX5B COX7C CP CPD CPM CPN2 CPNE1 CPNE2 CPNE3 CPSF6 CPT1A CPVL CR1 CRIP1 CRKL CRLF2 CRTAP CS CSE1L CSF1R CSF2RA CSK CSPG5 CSRP1 CTSB CTSZ CXCL16 CXCR1 CXCR2 CXCR4 CYBA CYBB CYFIP1 CYFIP2 CYRIB CYSLTR1 CYTH1 DAG1 DBNL DCBLD1 DCBLD2 DDOST DDTL DDX17 DDX39B DDX3X DDX46 DDX5 DEF6 DENND2D DGKA DHRS7 DHX9 DIP2B DKC1 DMD DMKN DNASE1L1 DOCK10 DOCK11 DOCK2 DOCK5 DOCK8 DOK2 DPP4 DPYSL2 DPYSL3 DSC2 DSG2 DSTN DYNC1H1 DYNC1I2 DYNLL1 DYSF ECE1 ECH1 EEF1B2 EEF1D EEF1G EEF2 EFHD2 EFNB1 EGFR EHD3 EHD4 EIF1AX EIF2S1 EIF3B EIF3CL EIF3H EIF3L EIF3M EIF4A2 EIF4B EIF4G1 EIF5A EIF6 ELANE ELAVL1 ELMO1 EMB EMD EMILIN2 EMP3 ENG ENO1 ENO2 ENPP4 ENTPD1 EPB41 EPHA1 EPHA2 EPHA4 EPHA7 EPHB1 EPHB2 EPHB3 EPHB6 EPRS1 ERAP1 ERBIN EREG ERGIC2 ERGIC3 ERH ERO1A ERP29 ERP44 ESAM ESYT1 ESYT2 EVI2A EVI2B EVL EZR F10 F11R F12 F13A1 F2 F3 F5 F9 FABP3 FABP5 FADS6 FAM133B FAM171A2 FAM234A FAS FASN FBLN1 FBXL20 FCAR FCER1A FCER1G FCGR1A FCGR2A FCGR2B FCGR3A FCGRT FCMR FCN1 FCN3 FDFT1 FERMT3 FETUB FFAR2 FGA FGB FGFR1 FGG FGR FH FHL1 FKBP10 FKBP9 FLNA FLNB FLNC FLOT2 FLRT1 FLT3 FLVCR1 FMNL1 FN1 FPR1 FPR2 FSCN1 FUS FYB1 FYN FZD1 FZD2 FZD6 FZD7 G6PD GALE GALNT1 GALNT2 GANAB GAPDH GAPDHS GARS1 GC GCN1 GDI1 GDI2 GDPD5 GGCT GGT1 GIMAP5 GLG1 GLIPR1 GLIPR2 GLO1 GLRX GLUD1 GMFG GNA13 GNA15 GNAI2 GNAI3 GNAS GNB1 GNB2 GNB4 GNG12 GNPTAB GNS GOLM2 GOT2 GP1BA GP1BB GP5 GP6 GP9 GPA33 GPBAR1 GPC3 GPC4 GPI GPLD1 GPNMB GPR108 GPR171 GPR183 GPR65 GPR68 GPR84 GPRIN3 GRB2 GRK6 GSN GSTK1 GSTO1 GSTP1 GYPA GYPC H1-0 H1-2 H1-3 H1-4 H1-5 H2AC18 H2AZ1 H2BC18 H3C1 H4C1 HADHA HADHB HAVCR2 HBA1 HBB HBD HCAR2 HCAR3 HCK HCST HDGF HDLBP HEBP1 HEPH HFE HGF HGFAC HINT1 HK1 HK3 HLA-DPA1 HLA-DPB1 HLA-DQB1 HLA-DRA HLA-DRB3 HLA-DRB4 HLA-DRB5 HLA-E HLA-F HM13 HMGA1 HMGB1 HMGN1 HMGN2 HNRNPA1 HNRNPA2B1 HNRNPA3 HNRNPC HNRNPD HNRNPDL HNRNPH1 HNRNPH3 HNRNPK HNRNPM HNRNPR HNRNPU HP HP1BP3 HPR HPX HRG HSD17B10 HSD17B11 HSD17B12 HSP90AA1 HSP90AB1 HSP90B1 HSPA1B HSPA4 HSPA5 HSPA6 HSPA8 HSPA9 HSPB1 HSPD1 HSPE1 HSPH1 IARS1 ICAM1 ICAM2 ICAM3 ICOS ICOSLG IDH1 IDH2 IFIT3 IFNAR1 IFNAR2 IFNGR1 IFNGR2 IGF1R IGF2BP2 IGF2R IGFLR1 IGLL5 IGSF1 IGSF3 IGSF6 IGSF8 IKBIP IL10RB IL13RA1 IL16 IL17RA IL18R1 IL1RAP IL1RN IL27RA IL2RA IL2RG IL36G IL3RA IL6R IL6ST IL7R ILF3 ILK IMPDH1 INS-IGF2 INSR IPO4 IPO5 IPO7 IPO9 IQGAP1 ISG15 ITFG1 ITGA1 ITGA2 ITGA2B ITGA3 ITGA4 ITGA5 ITGA6 ITGA7 ITGA9 ITGAL ITGAM ITGAV ITGAX ITGB1 ITGB2 ITGB3 ITGB5 ITGB7 ITGB8 ITIH1 ITIH2 ITIH3 ITIH4 ITM2A JAG1 JAK1 JAK3 JAM3 JCHAIN KCNA3 KHDRBS1 KHSRP KIAA0319L KIAA2013 KIT KITLG KLKB1 KLRB1 KLRG1 KLRG2 KNG1 KPNB1 LAIR1 LAMP1 LAMP2 LASP1 LAX1 LBP LBR LCK LCP1 LDHA LDHB LDLR LGALS1 LGALS8 LGR4 LILRA2 LILRA5 LILRA6 LILRB1 LILRB2 LILRB3 LILRB4 LIMA1 LIMD2 LIME1 LMAN1 LMAN2 LMBRD1 LMBRD2 LMNA LMNB1 LMO7 LNPEP LPA LRG1 LRP1 LRP6 LRP8 LRPPRC LRRC25 LRRC4B LRRC59 LRRC8C LRRC8D LRRFIP1 LRRFIP2 LSM8 LSP1 LST1 LTA4H LTB4R LTBP1 LTF LUC7L2 LUC7L3 LUM LY6G6F LY75 LY9 LYN LYPD2 LYPD3 LYZ M6PR MACF1 MACROH2A1 MAN2A1 MAN2A2 MANF MAP4 MAPRE1 MARCKS MASP1 MATR3 MBOAT7 MCCC1 MCCC2 MCEMP1 MCM3 MCM7 MCOLN2 MDH1 MDH2 ME1 MEGF9 MELTF MERTK MET MFAP3 MFGE8 MGAT1 MGAT2 MGST3 MICA MIF MILR1 MME MMP14 MMP15 MMRN1 MNDA MPIG6B MPO MPZL1 MRC1 MRC2 MSN MT-CO2 MT1G MTHFD1 MTPN MUCL1 MVP MX1 MX2 MXRA7 MYCT1 MYDGF MYH10 MYH11 MYH9 MYL12B MYL6 MYO1C MYO1E MYO1F MYO1G MYOF MYORG NACA NAGK NAMPT NAPA NCAM1 NCAM2 NCAPG NCCRP1 NCKAP1L NCOR2 NCR3LG1 NCSTN NECTIN1 NECTIN2 NEGR1 NEO1 NES NEXN NHERF1 NIBAN1 NIBAN2 NME2 NNT NOMO2 NONO NOTCH1 NOTCH2 NOX4 NPC1 NPDC1 NPM1 NPTN NRP1 NRP2 NRROS NSF NT5E NTSR1 NUCB1 NUCB2 NUCKS1 NUCLEOLIN NUDC NUMA1 OLR1 ORAI1 ORAI3 ORM1 ORM2 OSBPL11 OSCAR OSTF1 OXSR1 P2RX1 P2RX4 P2RX7 P2RY13 P2RY2 P2RY8 P3H1 P4HA1 P4HB PA2G4 PABPC1 PABPC4 PACC1 PAG1 PALLD PALM2AKAP2 PANX1 PARK7 PARP1 PC PCBP1 PCBP2 PCBP4 PCCA PCCB PCMT1 PCYOX1 PDCD1LG2 PDCD6IP PDGFRA PDGFRB PDIA3 PDIA4 PDIA6 PDLIM1 PDLIM7 PDZD2 PEA15 PEAR1 PEBP1 PECAM1 PFKL PFKP PFN1 PGAM1 PGAP6 PGD PGK1 PGLYRP2 PHB2 PHGDH PICALM PIEZO1 PIK3IP1 PILRA PKM PKP1 PLAUR PLCB2 PLCD1 PLD3 PLD4 PLEC PLEK PLG PLIN3 PLP2 PLS3 PLSCR1 PLXDC2 PLXNA1 PLXNB2 PLXNC1 PLXND1 PODXL2 PON1 PPIA PPIB PPIG PPL PPM1G PPP2R1A PPP6R3 PRDX1 PRDX2 PRDX3 PRDX4 PRDX6 PRKACB PRKCA PRKCB PRKCD PRKCH PRKCSH PRKDC PRNP PROCR PROS1 PRPF38B PRPF40A PSAP PSMA1 PSMA2 PSMA3 PSMA4 PSMA5 PSMA6 PSMB4 PSMB7 PSMC2 PSMC6 PSMD11 PSMD12 PSMD13 PSMD8 PSME1 PSTPIP1 PTAFR PTBP1 PTGER2 PTGER4 PTGFRN PTGIR PTGS2 PTK7 PTMS PTPN6 PTPRA PTPRC PTPRCAP PTPRE PTPRF PTPRG PTPRJ PTPRK PTPRO PTTG1IP PVR QARS1 QSOX1 RAB10 RAB11B RAB13 RAB14 RAB18 RAB1A RAB27A RAB32 RAB35 RAB5B RAB5C RAB7A RAB8B RAC1 RAC2 RACK1 RALGPS2 RAN RANBP1 RAP1A RASA3 RASAL3 RASGRP2 RBBP4 RBBP7 RBM39 RCC2 RCN1 RCSD1 RDX RECK RECQL REEP5 RELL1 RELT RET RFTN1 RGS14 RGS19 RHBDF2 RHOG RIPOR2 RNASET2 RNF130 RNF149 RNF213 RNH1 ROBO1 ROCK1 RPL10 RPL10A RPL11 RPL12 RPL13 RPL13A RPL15 RPL17 RPL18 RPL18A RPL19 RPL21 RPL22 RPL23 RPL23A RPL24 RPL26 RPL27 RPL27A RPL28 RPL3 RPL30 RPL31 RPL32 RPL34 RPL35 RPL35A RPL36AL RPL37A RPL38 RPL4 RPL5 RPL6 RPL7 RPL7A RPL8 RPL9 RPLP0 RPLP2 RPN1 RPN2 RPS10 RPS11 RPS12 RPS13 RPS14 RPS16 RPS17 RPS18 RPS19 RPS2 RPS20 RPS23 RPS24 RPS25 RPS26 RPS28 RPS3 RPS3A RPS4X RPS5 RPS6 RPS7 RPS8 RPS9 RPSA RRBP1 RSRC1 S100A10 S100A11 S100A16 S100A4 S100A6 S1PR4 SAA4 SAMHD1 SARNP SARS1 SBDS SBSN SCAMP2 SCAMP3 SCARB1 SCARB2 SCARF1 SCP2 SCRIB SDC2 SDC3 SDK1 SEC23A SELENOP SELL SELP SELPLG SEMA4A SEMA4B SEMA4C SEMA4D SEMA6B SEMA7A SEPTIN6 SEPTIN7 SEPTIN9 SERBP1 SERINC1 SERINC3 SERPINA1 SERPINA10 SERPINA3 SERPINA4 SERPINA6 SERPINB1 SERPINB8 SERPINB9 SERPINC1 SERPIND1 SERPINE1 SERPINF2 SERPING1 SERPINH1 SETSIP SEZ6L2 SFN SFPQ SFXN1 SH3BGRL3 SH3GL1 SHBG SHMT2 SIDT2 SIGIRR SIGLEC1 SIGLEC10 SIGLEC12 SIGLEC14 SIGLEC5 SIGLEC6 SIGLEC7 SIGLEC9 SIRPA SIRPB1 SIRPB2 SIRPG SIT1 SLAMF1 SLAMF6 SLAMF7 SLC11A1 SLC12A2 SLC12A4 SLC12A6 SLC12A7 SLC12A9 SLC15A4 SLC16A1 SLC16A3 SLC17A5 SLC19A1 SLC1A1 SLC1A3 SLC1A4 SLC1A5 SLC20A1 SLC20A2 SLC22A16 SLC22A23 SLC22A4 SLC22A5 SLC23A2 SLC25A20 SLC25A24 SLC25A3 SLC25A5 SLC25A6 SLC26A2 SLC26A6 SLC29A1 SLC29A2 SLC2A1 SLC2A3 SLC2A5 SLC2A9 SLC30A1 SLC31A1 SLC38A1 SLC38A2 SLC38A5 SLC39A10 SLC39A14 SLC39A6 SLC39A8 SLC3A2 SLC40A1 SLC43A1 SLC43A2 SLC43A3 SLC44A1 SLC44A2 SLC4A1 SLC4A2 SLC4A7 SLC52A2 SLC5A3 SLC5A6 SLC6A12 SLC6A6 SLC6A8 SLC7A1 SLC7A11 SLC7A5 SLC7A6 SLC7A7 SLC8A1 SLC8A3 SLC9A1 SLC9A7 SLC9A9 SLCO3A1 SLCO4A1 SLCO4C1 SLITRK4 SLITRK5 SMAGP SMPDL3B SNAP23 SND1 SNRPE SNRPF SOD1 SOD2 SON SORL1 SORT1 SPG21 SPINT1 SPN SPPL2A SPPL2B SPTAN1 SPTBN1 SQOR SRC SRGN SRP14 SRRM1 SRSF1 SRSF11 SRSF3 SRSF4 SRSF8 SSB SSR1 SSRP1 SSTR2 ST14 ST3GAL2 ST6GAL1 STAB1 STAT1 STAT5A STEAP3 STEAP4 STING1 STIP1 STK10 STOM STT3A STX11 STXBP2 STXBP3 SUB1 SUMO3 SUSD1 SYNCRIP SYPL1 TAGLN TAGLN2 TALDO1 TAOK3 TAPBP TBC1D10A TBCA TBCB TBXA2R TCIRG1 TCOF1 TCP1 TES TF TFAM TFRC TGFB1 TGFBR1 TGFBR2 TGFBR3 TGM2 TGOLN2 THBD THBS1 THRAP3 THSD7A TIMP1 TIMP3 TKT TLN1 TLR1 TLR2 TLR4 TLR5 TLR6 TLR8 TM9SF3 TMC6 TMC8 TMED9 TMEM106A TMEM106B TMEM119 TMEM123 TMEM132A TMEM154 TMEM179B TMEM51 TMEM63A TMEM63B TMEM94 TMIGD2 TMOD2 TMPO TMSB10 TMX1 TNC TNFAIP2 TNFRSF10A TNFRSF14 TNFRSF18 TNFRSF1B TNFSF14 TNFSF8 TNPO1 TOMM70 TPBG TPCN1 TPI1 TPM1 TPM2 TPM3 TPM4 TPRA1 TPST2 TPT1 TRA2B TRAP1 TREM1 TREM2 TREML2 TRHDE TRIM28 TRPV2 TSPAN14 TSPAN15 TSPAN3 TSPAN31 TTI1 TTYH3 TUBA1B TUBA1C TUBA4A TUBB TUBB4B TUBB6 TUFM TWF2 TXN TXNDC5 TXNIP TYK2 TYMP U2AF2 UBA1 UBC UBR4 UCHL1 UGDH UGP2 ULBP2 UNC45A UQCRC1 UQCRC2 USP5 VAMP8 VAPA VASN VAV1 VCAN VCL VCP VDAC1 VDAC2 VDAC3 VIM VIPR1 VLDLR VNN1 VNN2 VPS13C VPS4B VSIR VSTM1 VTN VWF WARS1 WASF2 WDFY4 WDR1 XPO1 XPO4 XPO5 XRCC5 XRCC6 YARS1 YBX1 YBX3 YWHAB YWHAE YWHAG YWHAQ YWHAZ ZAP70 ZC3HAV1 ZDHHC20 ZYX
